Paper: PMC2925057
Source: Rummagene, which extracts columns of genes from supplementary tables. Genes are given as human symbols even where the study used another organism, and not in the table's order.

Column: v1.xml-Table_2-Alu-Alu_Non-Allelic_Homologous_Recombination_NAHR_and_Tumors
Genes (11): CDH1, MEN1, MYB, NF1, CAD, BRCA2, VHL, MSH2, RB1, BRCA1, KMT2A
